Paper: PMC13763377
Source: Rummagene, which extracts columns of genes from supplementary tables. Genes are given as human symbols even where the study used another organism, and not in the table's order.

Column: v1.xml-Table_1-Unnamed_1
Genes (5): HSPA14, MLLT1, PMCH, RNFT2, SOX11

Column: v1.xml-Table_1-Unnamed_4
Genes (5): ABRAXAS1, MRE11, PTEN, RAD51D, RECQL
